Paper: PMC7185093
Source: Rummagene, which extracts columns of genes from supplementary tables. Genes are given as human symbols even where the study used another organism, and not in the table's order.

Column: aging-12-102989-s002..xlsx-111-Table_S20_The_network_degreee_analysis_of_all_the_differentially-expressed_mRNAs_using_CytoHubba
Caption: the 42 genes from module 1 had the highest node degree according to CytoHubba (**Supplementary Table 20**)
Genes (363): A1CF, A2M, ABCA7, ABCC6, ACSL4, ADAM8, ADAMTS19, ADAMTS5, ADH1B, ADH1C, ADH4, ADH6, ADH7, AGMO, AGR2, AGT, AHSG, AJAP1, AK5, AKAP6, AKR1C2, AKR1C3, ALB, ALDH1A1, ALDOB, AMBP, ANGPTL3, ANK1, ANKRD22, ANKRD9, APOA1, APOA2, APOB, APOBEC3B, APOC3, APOD, APOE, APOH, APOL1, AQP1, ATP6V1G2, ATP8B4, AZGP1, BAAT, BANK1, BDNF, BHMT, BIRC5, BMP6, BMPER, BOC, BRINP2, BTG2, C2CD4A, C4A, C4B, C4BPA, C5AR2, C6, C7, C9, CABLES1, CACHD1, CACNA1G, CACNA2D3, CACNB4, CADM3, CAP2, CCDC152, CCL5, CCND1, CCND2, CCR1, CD24, CD36, CD38, CDKN1A, CDKN2A, CDKN2B, CEBPA, CENPU, CES1, CFD, CFHR1, CHI3L1, CHI3L2, CHL1, CHRDL1, CHRNB1, CKAP2L, CLDN1, CLK1, CLK4, CLU, CNTNAP4, COMP, CP, CPA4, CXADR, CXCL16, CXCL6, CYP26B1, CYP2A6, CYP2C8, CYP2C9, CYP2E1, CYP3A4, DIO3, DKK1, DLK1, DLX3, DMC1, DOCK8, DPP4, DSG2, DUSP4, DUSP6, DYSF, EDNRB, EHF, ENPP2, ENPP5, ENTPD3, EPOR, F5, FABP4, FAM131B, FAM20A, FBLN2, FBXO2, FGA, FGB, FGG, FGL2, FILIP1, FJX1, FLRT3, FMNL1, FMO3, FOS, FPR1, FZD8, G6PC1, GADD45B, GATM, GC, GCNT2, GDA, GDPD3, GFRA1, GJA3, GJB2, GMPR, GNA14, GPSM3, GPX3, GRB14, GREB1L, GREM2, GUCY1A1, GUCY1A2, H2AC17, H2BC13, H2BC9, H3C13, H4C1, HABP2, HAS1, HAS3, HBA1, HBA2, HBB, HBEGF, HEPHL1, HHEX, HHIP, HIC1, HLF, HMCN1, HMGCLL1, HMGCS2, HOMER2, HOXA1, HOXA13, HOXA3, HP, HPD, HPGD, HPX, HRG, HSD11B1, HSPB6, HSPB8, ICAM2, IDUA, IFI27, IFI6, IFIT1, IGFBP1, IGFBP2, IGFBP3, IL12A, IL16, IL26, IRF4, IRF7, ISG15, ITGA7, ITGA9, ITGB2, ITIH1, ITIH2, ITIH3, ITIH4, JUP, KANK1, KCNA1, KCNH1, KCNS2, KIF15, KIF2C, KLF2, KNG1, KYNU, LBP, LCP1, LPL, LRP1, LRRC32, LTBP3, LTF, LYVE1, LYZ, MACROH2A2, MAFB, MAOB, MAT1A, MCOLN2, MEDAG, MFGE8, MGP, MMP3, MPV17L, MX1, MYO1F, NAALADL1, NAPEPLD, NDC80, NDP, NEK2, NFKBIZ, OAS1, OAS2, OLFML2B, ORM1, OSR2, P2RX5, PAH, PAPPA2, PBLD, PCK1, PDK4, PENK, PF4V1, PI15, PI3, PIK3C2B, PIK3R3, PIMREG, PLAU, PLCG2, PLG, PLIN1, PMS2, PPM1H, PPP1R3C, PRELP, PRG4, PRKG1, PRLR, PRSS12, PTGDS, PTGS2, PTX3, QPCT, RAI2, RAP1GAP2, RBP4, RGPD8, RIPOR2, RNF122, RNF144A, RSPO3, S100A9, SAA1, SAA2, SCARA5, SCN8A, SCUBE3, SELENOP, SEMA3E, SERPINA1, SERPINA3, SERPINC1, SERPIND1, SERPINE2, SERPINF2, SKA1, SLC19A2, SLC19A3, SLC2A2, SLC40A1, SLC43A2, SLC7A11, SLC7A7, SLC7A8, SLPI, SMAD6, SORL1, SOX9, SPOCK1, SPON1, SPON2, SPTBN4, ST3GAL5, ST6GALNAC4, ST8SIA1, STAB1, STAT1, STEAP2, STK32A, SULT1C2, SULT1C4, TAT, TEC, TF, TGFB2, TGFBR2, TGM2, THSD7A, THY1, TIMP3, TMEM171, TMEM232, TMEM38A, TNFRSF11B, TNFRSF21, TNFSF15, TNXB, TOX, TP53INP1, TRPA1, TTN, TTR, TXNIP, UGT2B10, USP2, VAV3, VMO1, VNN1, VTN, XG, ZFP36

Column: aging-12-102989-s003..xlsx-GO_BP-Unnamed_9
Caption: positive regulation of brown fat cell differentiation (GO:0090336), Adherens junction (HSA04520) (Figure 7E, 7F, **Supplementary Tables 14**)
Genes (6): ABHD2, ADAMTS6, BCL11B, HNRNPA2B1, METRNL, PRDM2

Column: aging-12-102989-s006..xlsx-Sheet_1-Table_S2_Detailed_differentially_expressed_mRNAs_between_miR-10a-5p_overexpression_group_exp_and_control_group_ctrl
Caption: circRNAs (Figure 5B). The detailed differentially-expressed mRNAs, lncRNAs, miRNAs, and circRNAs were showed in **Supplementary Tables 2**
Genes (626): A1CF, A2M, ABCA6, ABCA7, ABCC6, ABLIM1, ACBD7, ACSL4, ADAM8, ADAMTS19, ADAMTS5, ADH1B, ADH1C, ADH4, ADH6, ADH7, ADM2, AGMO, AGR2, AGT, AHSG, AJAP1, AK5, AKAP6, AKR1C2, AKR1C3, ALB, ALDH1A1, ALDOB, ALDOC, AMBP, AMOT, ANGPT2, ANGPTL3, ANK1, ANKRD22, ANKRD33B, ANKRD34A, ANKRD9, APOA1, APOA2, APOB, APOBEC3B, APOC3, APOD, APOE, APOH, APOL1, AQP1, ARG2, ARHGAP20, ARHGAP39, ARHGEF25, ARRDC4, AS3MT, ASNS, ATF4, ATP6V1G2, ATP8B3, ATP8B4, AUTS2, AZGP1, BAALC, BAAT, BANK1, BARX1, BDNF, BHLHE40, BHMT, BIRC5, BMP6, BMPER, BOC, BRI3BP, BRINP2, BTG2, C11orf87, C17orf107, C1QTNF5, C2CD4A, C3orf70, C4A, C4B, C4BPA, C4B_2, C5AR2, C6, C7, C8orf44-SGK3, C9, CA9, CABCOCO1, CABLES1, CACHD1, CACNA1G, CACNA2D3, CACNB4, CADM3, CAP2, CAPN6, CAPS, CCDC152, CCDC180, CCDC74A, CCL5, CCN4, CCN6, CCND1, CCND2, CCR1, CD24, CD36, CD38, CDC25C, CDC42EP5, CDH2, CDKN1A, CDKN2A, CDKN2B, CDKN2C, CEBPA, CENPU, CENPV, CENPW, CES1, CFAP20DC, CFAP251, CFD, CFHR1, CHAC1, CHI3L1, CHI3L2, CHL1, CHRDL1, CHRNB1, CHST15, CKAP2L, CLCA2, CLDN1, CLDN7, CLK1, CLK4, CLU, CLVS2, CMTM8, CNTNAP4, COCH, COL14A1, COMP, COXFA4L2, CP, CPA4, CPEB3, CPNE7, CPXM2, CPZ, CRIP1, CRLF1, CSRP2, CTAGE4, CXADR, CXCL16, CXCL6, CYB5R2, CYP26B1, CYP2A6, CYP2C8, CYP2C9, CYP2E1, CYP3A4, DCHS1, DDIT3, DDIT4L, DIO2, DIO3, DKK1, DLGAP5, DLK1, DLX3, DMC1, DNAAF11, DOCK8, DPP4, DRP2, DSG2, DUSP4, DUSP6, DYSF, ECHDC2, ECM1, EDNRB, EFS, EGFL7, EHF, EIF3C, ENO2, ENPP2, ENPP5, ENTPD3, EPGN, EPOR, ERG, ETS1, EYA1, F3, F5, FABP4, FADS2, FAHD2B, FAIM2, FAM107A, FAM131B, FAM20A, FAM78A, FBLN2, FBLN7, FBXO2, FBXO43, FER1L6, FGA, FGB, FGF11, FGG, FGL2, FILIP1, FJX1, FLRT3, FMNL1, FMO3, FOS, FPGT-TNNI3K, FPR1, FZD8, G6PC1, GABBR2, GADD45B, GAL3ST4, GAS2L3, GATM, GC, GCNT2, GCOM1, GDA, GDPD3, GFOD1, GFRA1, GJA3, GJB2, GMNC, GMPR, GNA14, GOLGA8A, GOLGA8O, GPR135, GPR75-ASB3, GPSM3, GPX3, GRB14, GREB1L, GREM2, GRHL3, GRIA1, GSTM4, GUCY1A1, GUCY1A2, H1-0, H1-3, H1-5, H2AC12, H2AC14, H2AC15, H2AC17, H2AC21, H2AC8, H2BC13, H2BC14, H2BC26, H2BC9, H3C11, H3C13, H3C2, H3C6, H3C7, H3C8, H4C1, H4C11, H4C13, H4C14, H4C15, H4C2, H4C3, H4C4, H4C5, H4C6, H4C9, HABP2, HAPLN1, HAS1, HAS3, HBA1, HBA2, HBB, HBEGF, HCAR1, HEPHL1, HHEX, HHIP, HIC1, HIF3A, HLF, HMCN1, HMGB2, HMGB3, HMGCLL1, HMGCS2, HNRNPH2, HOMER2, HOXA1, HOXA13, HOXA3, HP, HPD, HPGD, HPX, HR, HRG, HSD11B1, HSPB6, HSPB8, ICAM2, IDUA, IFI27, IFI6, IFIT1, IGF2, IGFBP1, IGFBP2, IGFBP3, IGFBP7, IGIP, IL12A, IL16, IL26, IL6, INHBA, IQGAP3, IRF4, IRF7, ISG15, ISM1, ITGA11, ITGA7, ITGA8, ITGA9, ITGB2, ITIH1, ITIH2, ITIH3, ITIH4, JAM2, JUP, KANK1, KATNAL2, KAZALD1, KCNA1, KCNH1, KCNS2, KCTD14, KIAA0408, KIAA1671, KIF15, KIF2C, KIF5C, KLF2, KNG1, KRTAP1-5, KYNU, LBP, LCP1, LIF, LOC728392, LPL, LRFN1, LRP1, LRP1B, LRRC32, LRRN3, LTBP3, LTF, LYVE1, LYZ, MACROH2A2, MAFB, MAMSTR, MAOB, MAP7, MAT1A, MCOLN2, MEDAG, MFGE8, MGP, MKX, MMP3, MNMIP1, MPV17L, MRO, MSI1, MT1M, MX1, MYO1F, NAALADL1, NAALADL2, NAP1L3, NAPEPLD, NDC80, NDP, NEK10, NEK2, NEURL1B, NFKBIZ, NICOL1, NLGN4X, NPDC1, NPTX1, NRIP3, NTM, NTN4, NUDT10, NUDT13, NXPH4, OAS1, OAS2, OLAH, OLFML2B, OLFML3, ORM1, OSR2, P2RX5, PABPC4L, PABPC5, PAH, PAPPA2, PARD6B, PBLD, PCK1, PDE10A, PDK3, PDK4, PDLIM1, PEG3, PENK, PER2, PF4V1, PHGDH, PI15, PI3, PIERCE1, PIH1D2, PIK3C2B, PIK3IP1, PIK3R3, PIMREG, PLAU, PLBD1, PLCG2, PLEKHA6, PLG, PLIN1, PLXDC2, PMS2, POU3F3, PPM1H, PPP1R13L, PPP1R3C, PRDM11, PRELID2, PRELP, PRG4, PRKG1, PRLR, PRR7, PRSS12, PSAT1, PTGDS, PTGS2, PTPRD, PTPRN2, PTPRQ, PTX3, PYGM, QPCT, RAB38, RAB39B, RAB43, RAI2, RAP1GAP2, RASD1, RBP4, RFX8, RGPD8, RIPOR2, RNF122, RNF144A, ROBO3, RPL36A-HNRNPH2, RRAD, RSPO3, S100A9, SAA1, SAA2, SCARA5, SCD, SCN8A, SCUBE3, SELENOP, SEMA3E, SERF1B, SERPINA1, SERPINA3, SERPINC1, SERPIND1, SERPINE2, SERPINF2, SHOX, SHROOM2, SIGIRR, SKA1, SLC19A2, SLC19A3, SLC1A4, SLC26A9, SLC2A2, SLC40A1, SLC43A2, SLC7A11, SLC7A7, SLC7A8, SLFN13, SLIT2, SLITRK4, SLPI, SMAD6, SORCS2, SORL1, SOX11, SOX9, SPACA6, SPAG4, SPMIP4, SPOCK1, SPOCK2, SPON1, SPON2, SPTBN4, ST3GAL5, ST6GALNAC4, ST8SIA1, STAB1, STARD4, STAT1, STEAP2, STK32A, STMN3, SULT1B1, SULT1C2, SULT1C4, SULT1E1, SYTL2, TAT, TCEA3, TEC, TF, TGFB2, TGFBR2, TGM2, THSD7A, THY1, TIMP3, TIPE1, TLR2, TM4SF18, TMED7-TICAM2, TMEM171, TMEM200A, TMEM229B, TMEM232, TMEM38A, TMSB15B, TNFAIP3, TNFRSF11B, TNFRSF21, TNFSF15, TNXB, TOX, TP53INP1, TPD52L1, TRAM1L1, TRAPPC14, TREM1, TRIB3, TRPA1, TTN, TTR, TUSC1, TXNIP, UGT2B10, ULBP1, UPK1B, USP2, VAV3, VMO1, VNN1, VSTM4, VTN, VWA1, XG, ZC4H2, ZFHX2, ZFP36, ZNF185, ZNF219, ZNF502, ZNF519, ZNF688, ZNF711, ZNF93

Column: aging-12-102989-s005..xlsx-Sheet_1-Unnamed_1
Genes (291): A1BG, ADAMTS1, ADAMTS9, AK5, AKR1C2, AKR1C3, ALDOC, AMN1, ANKRD33B, ANKRD34B, ANKRD65, ANXA2R, ANXA3, APOA2, ARHGAP29, ASPHD1, ATP5PF, ATRN, ATXN2L, AUTS2, B3GALT9, BCL2, BRF1, BRF2, C19orf12, C1GALT1C1, C5AR1, CARD8, CBR1, CCDC125, CCDC28A, CCDC38, CDRT15L2, CHI3L1, CHRDL2, CLDN23, CLK1, CLXN, CNOT9, COA6, COL4A5, COL9A2, COPZ1, CPXM2, CRYBA4, CTDSP2, CXCL6, DCLRE1C, DCTD, DDX18, DDX47, DHRS4, DHX32, DICER1, DLGAP1, DLK1, DNAI3, DNM1L, DPH5, DRC8, DUSP4, EFHD1, EGLN1, EIF1B, EIF2AK3, EIF6, ELFN1, ELOVL5, EMC3, ENC1, EPB41L4A, EPGN, EPN2, FASTKD4, FBLN7, FBXL20, FBXL5, FGA, FGD5, FGF14, FGFR1OP2, FKBP11, FKBP2, FKBP8, FMOD, FRG2, FRMD5, FYB2, GABPB1, GAN, GAPDH, GCG, GCNT1, GFRA1, GINS1, GNAI1, GNAT3, GNG11, GOLGA6L22, GOLGA8H, GOLGA8O, GPR183, GPR75-ASB3, GRHL2, GRM6, GUCY1A2, H2AC13, H2BW1, H3C13, H4C16, HAND2, HAPLN3, HAS2, HEATR6, HMGN1, HPGDS, HSPB6, ICAM2, ICOSLG, ID2, IGFBP3, IGFBP7, IGIP, IL13RA2, IL31RA, IRX3, ISCU, IZUMO2, JAK1, JUNB, KATNAL1, KCNA1, KCNK7, KCNS2, KCTD21, KDM4C, LARP1B, LARP7, LDAH, LLPH, LMO7, LNX2, LOC102723475, LOXL1, LRATD2, LRP5, LRR1, LRRC75A, LSM3, LTBP3, LURAP1L, LYPD8, MAGI2, MAK16, MAPKAPK5, MED9, MIOX, MON2, MRPL32, MRPL57, NALF2, NBPF14, NDRG1, NFYC, NIFK, NPIPB15, NPSR1, NR2F1, NREP, NT5E, NT5M, NUDT3, NUTM2A, OIP5, OR7C1, OSR2, OTOP1, OTUD6B, PAPPA, PBDC1, PCF11, PDCD4, PDK3, PDZRN3, PEF1, PGGT1B, PHF3, PIK3R4, PJVK, PON2, PPA2, PPDPFL, PPIAL4F, PPP1R3G, PUM3, PXMP4, RAB1A, RASSF8, RGPD8, RPS6KA3, SCAMP1, SEC24B, SERPINB6, SFPQ, SGMS1, SHANK2, SIX1, SLC12A8, SLC16A1, SLC25A17, SLC25A22, SLC36A1, SLC39A11, SLC39A8, SLC6A18, SLC7A7, SLITRK5, SMC4, SMDT1, SNAPC5, SNF8, SNRPN, SOX11, SP110, SPOCK1, SPRED2, SPRY1, SRGAP2C, ST8SIA4, STAC, STAM, SUCLG2, SYF2, SYK, SYNRG, TAOK3, TATDN3, TBX2, TFAP4, TGFBR2, TGM1, THAP12, THUMPD3, TIPE1, TMCC1, TMEM161B, TMEM167A, TMEM167B, TMEM218, TMEM278, TMEM72, TMOD3, TMPO, TPT1, TRIM38, TRIQK, TRPC7, TSC22D2, TSPAN19, TXNRD2, UBA6, UBE2E2, UBLCP1, VCP, VCX3A, VIP, VKORC1L1, VLDLR, VPREB1, VPS13A, VPS33B, WDFY1, WDHD1, ZBED5, ZBTB16, ZBTB35, ZCCHC7, ZDHHC1, ZFHX4, ZFY, ZNF324B, ZNF365, ZNF433, ZNF561, ZNF672, ZNF705D, ZNF710, ZNF717, ZNFX1, ZPLD1, ZSCAN10
